Paper: PMC12395123
Gene lists read by software from the paper's tables and supplementary files (Rummagene). Names were converted to human gene symbols, whatever the organism studied; row order is not kept.

Column: jne_22_4_046055.nxml-Table_1-PatID
Genes (17): FAU, HTR1E, RPS13, RPS15, RPS16, RPS17, RPS18, RPS19, RPS20, RPS21, RPS23, RPS24, RPS25, RPS26, RPS27, RPS28, RPS29
